Paper: PMC11229277
Source: Rummagene, which extracts columns of genes from supplementary tables. Genes are given as human symbols even where the study used another organism, and not in the table's order.

Column: 11658_2024_Article_618.nxml-Table_3-Calss
Genes (16): KMT2E SMYD3 KDM1A EZH1 HDAC1 TET2 KMT2A PRMT7 KMT2C CARM1 EZH2 ALKBH5 HDAC4 PRMT1 FTO SMYD2
